Gene lists read by software from the paper's tables and supplementary files (Rummagene). Names were converted to human gene symbols, whatever the organism studied; row order is not kept.

Genes (9): RTN4R, FHL1, DHFR2, NDUFA7, MACF1, CNN1, TGFBRAP1, NUP43, PYM1
Column: ijms-23-07737.nxml--Gene_Symbol
Caption: differentially expressed genes, 18 upregulated and 14 downregulated in CASC10-siRNA(2) vs. NC-siRNA transfected cells (**Table 2**)  Top five upregulated and top five downregulated genes in CASC10-siRNA(2) vs. NC-siRNAUpregulatedRTN4RMACF1PYM1CNN1TGFBRAP1DownregulatedNUP43FHL1DHFR2MIR1915HGNDUFA7

Paper: PMC9318856
